Source: Rummagene, which extracts columns of genes from supplementary tables. Genes are given as human symbols even where the study used another organism, and not in the table's order.

Genes (14): ABCC2 ACTB B2M BAX BCL2L1 GAPDH ID1 KLF17 KLF4 MYC NANOG PRKG1 RPL29 TBP
Column: 41598_2025_15172_MOESM1_ESM.docx-0-Gene

Paper: PMC12391353
